Paper: PMC6878801
Gene lists read by software from the paper's tables and supplementary files (Rummagene). Names were converted to human gene symbols, whatever the organism studied; row order is not kept.

Column: SCI2019-4357684.nxml--Gene
Genes (5): IL1A IL6 MUC5B TNF VEGFA
